Paper: PMC6662731
Gene lists read by software from the paper's tables and supplementary files (Rummagene). Names were converted to human gene symbols, whatever the organism studied; row order is not kept.

Column: v1.xml-Table_1-Gene
Genes (11): ABCA1, APOE, BDNF, CLDN16, GRN, NRXN3, OSTN, SERPINB1, SORL1, TOMM40, TREM2
